Paper: PMC4659237
Source: Rummagene, which extracts columns of genes from supplementary tables. Genes are given as human symbols even where the study used another organism, and not in the table's order.

Column: 12864_2015_2189_MOESM1_ESM.xlsx-Supplementary_Table_1-GENE
Genes (1226): AAK1, ABCA3, ABCA6, ABCB4, ABI2, ABLIM1, ACACA, ACAP1, ACAP2, ACOT13, ACP1, ACSL1, ACTB, ACVR1B, ACVR2A, ADA, ADAM19, ADAM28, ADAMDEC1, ADCY9, ADD3, ADK, ADM, ADSL, AEBP1, AFF1, AFF3, AGPAT2, AHCTF1, AHCY, AHNAK, AHR, AIF1, AKAP10, AKAP12, AKAP13, AKAP8L, AKR1B1, AKT3, ALDOA, ALKBH1, ALOX5, ALOX5AP, AMD1, ANGPT2, ANK2, ANP32A, ANP32B, ANXA11, ANXA2, ANXA5, AP1B1, AP2S1, AP3B1, AP3S1, APBB2, APEX1, APLP2, APOBEC3B, APOBEC3G, APOD, APP, ARAP2, ARF4, ARHGAP44, ARHGAP45, ARHGEF10, ARHGEF18, ARHGEF6, ARHGEF9, ARID5B, ARIH2, ARL1, ARL4A, ARL4C, ARMCX2, ARRB2, ARSD, ATF3, ATF5, ATOX1, ATP11A, ATP1B1, ATP2A2, ATP2A3, ATP2B1, ATP5MC3, ATP5MF, ATP5PB, ATP5PF, ATR, ATXN10, AUTS2, AZIN1, BAG1, BASP1, BBX, BCAT1, BCL11A, BCL7A, BEX4, BHLHE40, BIK, BIRC2, BIRC3, BLNK, BLVRA, BMI1, BMP2K, BMPR1A, BOP1, BPGM, BPHL, BRD2, BSG, BTK, BTN2A1, BTN3A1, BTN3A3, CA2, CACNA1F, CACNB2, CACYBP, CALCOCO2, CALU, CAMKK2, CAMTA1, CANX, CAPG, CAPN2, CAPNS1, CASK, CASP1, CASP3, CAV1, CBFA2T3, CBFB, CBX3, CBX4, CBX5, CBX7, CCDC6, CCDC69, CCDC85B, CCL4, CCL5, CCND2, CCNE2, CCNG1, CCNI, CCR6, CCR7, CCS, CCT2, CCT3, CD19, CD2, CD200, CD24, CD247, CD27, CD38, CD3D, CD3E, CD44, CD46, CD47, CD48, CD52, CD55, CD59, CD6, CD63, CD69, CD70, CD72, CD74, CD79A, CD80, CD81, CD83, CD86, CD8A, CD96, CD99, CDC27, CDC37, CDC42, CDC42EP3, CDHR1, CDK12, CDK13, CDK14, CDK2AP1, CDK3, CDKL1, CDKN1A, CDKN1B, CDKN2C, CDV3, CEACAM1, CEBPB, CEBPD, CELF2, CEP43, CEP57, CERS6, CHD1, CHD1L, CHD4, CHML, CHST15, CHST2, CKS2, CLASP2, CLASRP, CLCN4, CLEC2B, CLIC1, CLINT1, CLMN, CLNS1A, CLTA, CNIH1, CNP, CNR1, CNTNAP2, COBLL1, COCH, COL19A1, COL4A3, COMMD4, COPE, COPS8, COQ2, COQ7, COX5A, COX7A2L, CPD, CPM, CPSF6, CPT1A, CR2, CREB3L2, CREBZF, CREM, CRIP1, CRIP2, CRK, CRY1, CS, CSE1L, CSNK1D, CSNK2A1, CSRP1, CST7, CSTB, CTH, CTSB, CTSC, CTSD, CTSF, CTSK, CUL1, CUL5, CX3CR1, CXCR4, CYB5R3, CYBA, CYBB, CYFIP1, CYFIP2, CYRIA, DBI, DCTD, DCTN2, DDIT3, DDIT4, DDOST, DDR1, DDX17, DDX39A, DDX3X, DDX3Y, DIDO1, DIP2C, DIPK1A, DLGAP4, DMAC2L, DMD, DNAJA1, DNAJB1, DNAJC4, DNASE1L1, DNASE1L3, DNM2, DOCK10, DOK2, DOP1A, DPP4, DPYD, DPYSL2, DRAP1, DRC4, DSTN, DTX4, DUSP1, DUSP10, DUSP2, DUSP5, DUSP6, DVL1, DYRK1A, DYRK2, ECHS1, ECI1, EED, EEIG1, EGR1, EGR3, EHD1, EID1, EIF1, EIF1AY, EIF2AK2, EIF4A2, EIF4A3, EIF4E2, ELK3, ELL2, ELOB, ELOVL5, EMP3, ENC1, ENDOU, ENO1, ENOSF1, ENPP2, ENTPD4, EPB41L2, EPM2AIP1, EPS15, ERCC1, ERH, ERP29, ETFB, EZH2, FADS3, FAM114A1, FAM20B, FAM3C, FAM89B, FANCL, FARP1, FBXL14, FBXO9, FCER2, FCGR2B, FCHO1, FEM1C, FGFR1, FGL2, FHL1, FIBP, FILIP1L, FKBP1A, FKBP5, FLNA, FLNB, FLOT2, FLT3LG, FNBP1, FNDC3A, FOS, FOSB, FOSL2, FOXN3, FRK, FRMD4B, FRY, FUT8, FYB1, FYN, G0S2, GAB1, GAB2, GABARAPL1, GABARAPL2, GADD45B, GALC, GALNT2, GALNT3, GAPDH, GARRE1, GATA3, GATM, GBP2, GCHFR, GCLC, GCM1, GDE1, GEM, GEMIN2, GFI1, GFUS, GHITM, GLA, GLIPR1, GLO1, GLOD4, GLRA3, GLRX, GM2A, GMDS, GNA13, GNAO1, GNAZ, GNB5, GNLY, GNRH1, GNS, GPR137B, GPR18, GPRASP1, GPX1, GPX4, GPX7, GRINA, GRK3, GRK5, GRN, GSDME, GSK3B, GSPT1, GSTZ1, GTF2A2, GYPC, GZMA, GZMB, GZMH, H1-2, H2AC13, H2AC17, H2AC6, H2AX, H2BC12, H2BC21, H2BC5, H3C10, HACD2, HBB, HDAC9, HDGF, HERPUD1, HES1, HEXIM1, HIBCH, HIF1A, HIP1, HLA-DMA, HLA-DOA, HLA-DRA, HLA-E, HLTF, HMGCS1, HMGN3, HNRNPA3, HNRNPC, HNRNPM, HOMER1, HOMER2, HOMER3, HOXB2, HPCAL1, HSBP1, HSD17B3, HSP90AA1, HSP90AB1, HSP90B1, HSPA5, HSPA6, HSPA8, HSPB1, HSPE1, HSPH1, HUS1, ID2, ID3, IER2, IER3, IFI30, IFI44, IFI44L, IFI6, IFNAR2, IFNGR2, IFRD1, IFT88, IGF1R, IGSF3, IL10RA, IL10RB, IL11RA, IL18RAP, IL2RB, IL4R, IL6ST, IL7, IL7R, ING3, INPP5B, INPP5D, INPP5F, IQGAP2, IRAG2, IRF1, IRF5, IRF8, ITGA3, ITGAL, ITGAV, ITGAX, ITGB5, ITGB7, ITK, ITM2B, ITPA, ITPK1, ITPKB, ITPR2, ITPR3, ITSN2, IVD, IVNS1ABP, JADE3, JAK1, JAK2, JARID2, JCHAIN, JMJD6, JOSD1, JUN, JUNB, KANK1, KAT6A, KAT6B, KCNJ2, KCNN4, KDM3A, KDM4B, KDM4C, KDM5D, KDM6A, KDM6B, KHDC4, KHDRBS1, KHDRBS3, KIAA0232, KIF21B, KIF2A, KIF3B, KLF10, KLF12, KLF4, KLF7, KLHL21, KLK1, KLK2, KLRB1, KLRD1, KLRK1, KPNA1, KRT10, KYAT3, LAG3, LAIR1, LAMA5, LANCL1, LBR, LCK, LCP1, LDAF1, LDHB, LDOC1, LGALS1, LGALS3, LGALS9, LGMN, LHFPL2, LIG1, LILRA4, LILRB1, LILRB2, LILRB3, LILRB4, LIPA, LITAF, LMNA, LMO7, LPCAT1, LPL, LRCH1, LRIG1, LRRC32, LRRFIP1, LSP1, LSR, LTBR, LTK, LY9, LY96, MAD1L1, MAD2L1, MAFF, MAN2B1, MAN2B2, MAP2, MAP2K2, MAP2K6, MAP3K8, MAP4, MAP4K1, MAP4K2, MAP4K4, MARCHF2, MARCKS, MBD2, MBNL1, MBP, MCM2, MCM5, MCM6, MDFIC, MDH2, ME2, MECP2, MED13L, MED21, MEF2C, MEGF9, MEST, MFHAS1, MGAT5, MIF, MKLN1, MKRN1, MLLT3, MMD, MNDA, MNT, MOB4, MORC3, MPC2, MPZL1, MRC1, MRPS27, MSN, MTA1, MTCL2, MTERF4, MTSS1, MVP, MX1, MXI1, MXRA7, MYBL1, MYBL2, MYH10, MYL12B, MYL5, MYL6, MYL6B, MYL9, MYLK, N4BP2L2, NAALADL1, NAB1, NBN, NCAPD3, NCAPH, NCK2, NCKAP1L, NCOR2, NDEL1, NDUFA9, NDUFB8, NDUFV1, NEDD8, NEDD9, NELL2, NEMP1, NEU1, NFAT5, NFE2L2, NFIL3, NFKB1, NFKBIA, NFYC, NHERF1, NINL, NISCH, NKG7, NMB, NME1, NMT2, NOP56, NOTCH2, NPAT, NPHP4, NPTX1, NR3C1, NR3C2, NR4A1, NR4A2, NR4A3, NRIP1, NSD2, NSF, NT5C2, NT5E, NUCB1, NUCB2, NUDT1, NUDT21, NUDT3, NUP205, NUP98, NXF1, NXPH4, OAT, OFD1, OGT, OPTN, ORAI2, OS9, OSBPL3, P2RX1, P2RX4, P2RX5, P2RY14, P4HB, PABPC4, PACS2, PAK1, PAK2, PARK7, PAX9, PCCB, PCDH9, PCNA, PCSK7, PDE3B, PDE4B, PDE4DIP, PDE8A, PDIA3, PDIA5, PDIA6, PDK4, PDLIM1, PDLIM5, PDPN, PDXK, PDZD2, PEA15, PEBP1, PEG10, PFDN4, PFKM, PFKP, PFN2, PGAM1, PGD, PGM1, PHACTR1, PHACTR2, PHEX, PHF2, PHF20, PHKB, PHTF1, PICALM, PIEZO1, PIGB, PIGF, PIGR, PIK3C2A, PIK3CG, PIK3R1, PIP4K2A, PKIG, PKM, PKN1, PLAAT4, PLCG1, PLD1, PLIN2, PLP2, PMAIP1, PNISR, PNMA2, PNOC, PNP, POLR2K, PON2, POP4, POU2AF1, POU2F2, POU6F1, PPARD, PPBP, PPFIBP2, PPIB, PPIG, PPP1R13B, PPP1R15A, PPP1R2, PPP2R1B, PPP2R5B, PPP3CC, PPP4C, PRF1, PRKACB, PRKAR2A, PRKCA, PRKCE, PRKCH, PRKCI, PRKCQ, PRKCSH, PRKD2, PRMT2, PRNP, PRPF8, PRPS2, PSAP, PSD3, PSEN2, PSMA1, PSMB2, PSMB8, PSMD12, PSMD9, PSTPIP1, PTCH1, PTEN, PTGER4, PTK2, PTK6, PTP4A1, PTPN2, PTPN22, PTPN4, PTPRK, PTPRO, PTPRS, PTTG1, PVR, PXN, RAB11A, RAB13, RAB32, RAB40B, RAB4A, RAB5C, RABGAP1L, RABGGTB, RAC2, RAD23B, RALGAPA1, RALGPS1, RAPGEF3, RARA, RASA1, RASA2, RASGRF1, RASGRP1, RASGRP2, RASGRP3, RASSF1, RASSF2, RBBP4, RBL1, RBMS1, RBMS3, RCAN1, RCN2, RDX, RECK, REPS2, RFC5, RFK, RFTN1, RGS1, RGS13, RGS7, RHOA, RHOB, RHOBTB2, RHOQ, RIPK2, RNASE6, RNF11, RNF41, RNFT2, RNH1, RP2, RPGR, RPIA, RPL31, RPS24, RPS26, RPS27, RPS4Y1, RPS6KA2, RPS6KA5, RPS6KB1, RRAS2, RRBP1, RRM1, RSBN1, RSU1, RTF1, RTL8C, RUNX3, RYBP, RYR1, S100A10, S100A13, S100A4, S100A8, S100A9, SACS, SATB1, SCAF8, SCCPDH, SCD, SCP2, SCRN1, SDC3, SEC11A, SEC14L1, SEC24B, SEC24D, SEC31B, SEC61G, SEC62, SEL1L3, SELENOF, SELL, SEMA4D, SEPTIN10, SEPTIN6, SEPTIN7, SERINC5, SERPINB1, SERPINB6, SERPINB8, SERPINF1, SERPINH1, SERTAD2, SFTPB, SGCE, SGK1, SGSM2, SH2B2, SH3BGRL, SH3BP2, SH3GLB1, SH3PXD2A, SH3YL1, SIAH1, SIK2, SIPA1L1, SIPA1L3, SIRPA, SIT1, SKI, SLAMF1, SLC16A4, SLC16A6, SLC19A2, SLC20A1, SLC23A2, SLC25A4, SLC2A3, SLC2A5, SLC30A1, SLC35D2, SLC39A14, SLC39A6, SLC39A8, SLC4A7, SLC5A3, SLC7A1, SMARCA4, SMARCE1, SMC4, SMC5, SMPDL3A, SMURF2, SMYD2, SNAPC3, SNED1, SNRK, SNRNP200, SNRNP70, SNRPA, SNX1, SNX13, SNX29, SNX4, SOCS1, SOCS3, SOD1, SORD, SORL1, SP100, SPAG1, SPART, SPECC1L, SPTLC2, SQLE, SRGAP3, SRI, SRP14, SRRD, SRSF2, SRSF3, SRSF5, SRSF7, SRSF8, SRSF9, SSBP2, SSR1, ST3GAL1, ST3GAL5, ST6GALNAC4, STAG1, STAT3, STAT4, STIM1, STIP1, STK17A, STK38, STK38L, STK4, STMN1, STRN, STRN3, SUN2, SUOX, SUPT5H, SURF1, SWAP70, SYK, SYNE1, SYNE2, SYNJ2, SYPL1, SYT17, TAGLN, TALDO1, TAPBP, TARDBP, TBC1D1, TBC1D2B, TBC1D8, TBL1X, TBXT, TCEA1, TCEA2, TCF20, TCF3, TCF7, TCL1A, TENT4A, TES, TESK2, TFDP1, TFEC, TFRC, TGFB2, TGFBI, TGFBR3, TGIF1, THBS3, THEMIS2, TIMP1, TIMP2, TIPARP, TKT, TLE1, TLN1, TLR1, TLR2, TM7SF2, TMBIM6, TMC6, TMED2, TMED3, TMED9, TMEM123, TMEM131, TMEM41B, TMSB10, TMT1A, TNF, TNFAIP3, TNFAIP8, TNFRSF10D, TNFRSF13B, TNFRSF17, TNFRSF1B, TNKS, TOB1, TOPBP1, TP53I11, TP53I3, TP63, TPD52, TPM2, TPM4, TPP1, TPP2, TPST2, TRAF3IP2, TRAK1, TRAP1, TRAPPC10, TRIB1, TRIB2, TRIM13, TRIM2, TSLIG3A, TSPAN3, TSPAN5, TSPO, TSPYL5, TTC28, TTLL1, TUBB3, TUBB4B, TUFM, TWF1, TXN, TYROBP, UBA7, UBE2D2, UBE2E1, UBE2G2, UBE2H, UBE2K, UBE2L6, UBE2S, UBFD1, UCHL3, UCP2, UGT2B15, UGT2B17, UGT8, ULK2, UPP1, UQCRQ, URI1, USP24, USP33, USP34, USP46, USP6NL, USP9X, USP9Y, UTY, UVRAG, VAMP5, VAMP8, VAPA, VARS1, VASH1, VCL, VIM, VOPP1, VPS11, VPS13D, WAPL, WASF2, WDR47, WEE1, WIPI2, WSB1, WSB2, XBP1, XPO6, YBX3, YKT6, YPEL1, YTHDC2, YWHAB, YWHAE, YWHAZ, ZAP70, ZBED1, ZBTB1, ZBTB20, ZC3HAV1, ZCCHC14, ZEB2, ZFAND5, ZFC3H1, ZFP36, ZFP36L2, ZFX, ZFY, ZFYVE16, ZHX2, ZNF135, ZNF141, ZNF165, ZNF266, ZNF268, ZNF354A, ZNF415, ZNF529, ZNF804A, ZNF84, ZNF91

Column: 12864_2015_2189_MOESM1_ESM.xlsx-Supplementary_Table_2-CERS6
Genes (6): BCL7A, CPM, ITPR3, LIG1, PCDH9, USP6NL

Column: 12864_2015_2189_MOESM1_ESM.xlsx-Supplementary_Table_2-Unnamed_2
Genes (47): ACVR2A, AKAP12, APP, ARHGEF10, ARSD, ATOX1, BANK1, BCAT1, BCL7A, CD47, CD63, CDK2AP1, CHML, COBLL1, COL4A3, CPM, CRY1, CTSC, DPP4, FARP1, FGFR1, FUT8, HMGN3, HSP90B1, IGF1R, ITPR3, LDHB, LDOC1, LHFPL2, LPL, MYLK, P2RX1, PAK1, PEBP1, PHACTR2, PPFIBP2, PTCH1, SDC3, SEC31B, SERPINB6, SPART, TLE1, TP53I11, WSB2, ZAP70, ZBTB20, ZNF804A

Column: 12864_2015_2189_MOESM1_ESM.xlsx-Supplementary_Table_2-Unnamed_3
Genes (21): AKAP12, APBB2, APP, CCND2, CHML, COBLL1, CRY1, FHL1, HOMER2, ITPR3, KLK1, LDOC1, MYLK, NUCB2, PAK1, PHACTR2, PPFIBP2, SPART, TPM2, TRIM2, ZAP70

Column: 12864_2015_2189_MOESM1_ESM.xlsx-Supplementary_Table_2-Unnamed_4
Genes (36): APP, ARSD, ATOX1, BCL7A, CAV1, CHML, CLEC2B, CPM, CRY1, DPP4, DPYD, FADS3, FHL1, FLNB, FRMD4B, GAB1, GLRA3, IFI44, IGF1R, IL10RA, KCNJ2, LDHB, LDOC1, LMO7, LPL, ME2, NRIP1, PCDH9, PHACTR2, PHEX, PLD1, PRKCA, SPART, VAMP5, WSB2, ZNF804A

Column: 12864_2015_2189_MOESM1_ESM.xlsx-Supplementary_Table_2-TCF7
Genes (18): CCL5, CD247, DOCK10, DOK2, HOMER3, JADE3, LDOC1, LPL, MARCKS, MNDA, PDE8A, SERPINB8, SLAMF1, SLC4A7, SNED1, SORL1, TBC1D2B, TNFRSF13B

Column: 12864_2015_2189_MOESM1_ESM.xlsx-Supplementary_Table_2-Unnamed_8
Genes (42): ARHGAP44, ATOX1, CD247, CD86, CNTNAP2, COX5A, CPT1A, CREB3L2, DIP2C, DLGAP4, DOK2, GMDS, HOMER2, HOMER3, LAIR1, LHFPL2, LPL, LRCH1, MAP3K8, MYL9, NMB, NME1, NUCB2, PDE8A, PHACTR2, PIP4K2A, RAB11A, RASGRP1, RBMS3, SKI, SLAMF1, SLC4A7, SNED1, SORL1, SYNJ2, TBC1D2B, TGFBR3, TMED3, TNFRSF13B, TPD52, UGT8, WIPI2

Column: 12864_2015_2189_MOESM1_ESM.xlsx-Supplementary_Table_2-Unnamed_9
Genes (49): AAK1, AKAP12, AKT3, APBB2, ARHGEF10, BCAT1, CD247, CD6, CD80, COBLL1, CREB3L2, DIP2C, DLGAP4, DOK2, EHD1, FADS3, GAB1, GALNT2, GSDME, HLA-DMA, HOMER2, HOMER3, IGSF3, IL2RB, INPP5F, IRAG2, KLF12, KLF7, LDOC1, LHFPL2, LPL, NMB, NRIP1, NUCB2, PDE8A, PHEX, RAB40B, RASGRP1, SFTPB, SLAMF1, SLC4A7, SNED1, SORL1, SYNJ2, TBC1D1, TBL1X, TGFBR3, UGT8, WSB2

Column: 12864_2015_2189_MOESM1_ESM.xlsx-Supplementary_Table_2-Unnamed_10
Genes (35): APP, ATOX1, BCL7A, CCDC6, CRY1, DIP2C, DMD, DOK2, FCHO1, FRK, GAB1, GSDME, HOMER2, HOMER3, HSD17B3, IGF1R, LDOC1, LHFPL2, LMO7, LPL, ME2, MYL9, NCAPH, PDE8A, PHEX, PLD1, RBMS3, SERPINF1, SLC4A7, SORL1, TBC1D2B, TGFBR3, TNFRSF13B, USP6NL, VAMP5

Column: 12864_2015_2189_MOESM1_ESM.xlsx-Supplementary_Table_2-Unnamed_13
Genes (5): CRIP2, FADS3, FGL2, NMB, ZNF804A

Column: 12864_2015_2189_MOESM1_ESM.xlsx-Supplementary_Table_2-Unnamed_14
Genes (26): AAK1, BCL7A, CD247, CRIP1, EGR3, FADS3, FUT8, GALNT2, HSP90B1, KLK2, LPL, LRCH1, MAP2K6, NMB, NUCB2, PEBP1, PTCH1, PTK2, SIPA1L1, SORL1, SYNJ2, TBC1D2B, TBL1X, USP6NL, ZAP70, ZBTB20

Column: 12864_2015_2189_MOESM1_ESM.xlsx-Supplementary_Table_2-Unnamed_15
Genes (24): ADD3, AKT3, BCL7A, CD86, FGL2, GRK3, GSK3B, HOMER3, IL2RB, KLF12, KLK1, LAIR1, LPL, MPZL1, OSBPL3, PTPN4, RHOQ, RNF41, RPS6KA5, SLC4A7, SYNJ2, TBC1D2B, ZBTB20, ZNF804A

Column: 12864_2015_2189_MOESM1_ESM.xlsx-Supplementary_Table_2-Unnamed_16
Genes (22): AAK1, ARSD, BCL7A, CRIP2, CRY1, FADS3, FGL2, FYN, GLRA3, GSDME, HOMER2, IL2RB, LDOC1, LPL, NMB, PRF1, RFC5, RNF41, SEC31B, SLC16A6, SPART, TBC1D2B

Column: 12864_2015_Article_2189.nxml--Gene
Caption: found a significant difference for OS (P = 2.46e-07) and for TTT (P = 0.00**5**)  Transcription factors and targets with significant overall survival associations in cohort GSE22762BCL7ASNED1DOK2ARSDRASGRP1LHFPL2EGR3HLADMALRMPDIP2CTMED3MYBL1PHEXUGT8SDC3SFTPBPEBP1LPLLDOC1
Genes (29): ATOX1, BCL7A, CERS6, CLEC2B, COBLL1, CRY1, DMD, FADS3, FLNB, FUT8, IFI44, LDOC1, LPL, MYBL1, NRIP1, P2RX1, PCDH9, PFKP, PHEX, RNF41, SEPTIN10, SLAMF1, SPART, TCF7, TGFBR3, USP6NL, WSB2, ZAP70, ZBTB20

Column: 12864_2015_Article_2189.nxml--Network_GSE46261
Genes (23): AEBP1, AFF1, ARID5B, BRIP1, CERS6, EGR3, ELK3, GFI1, HOXB2, KLF10, KLF7, MTA1, MYBL1, NCOR2, NOD2, RUNX3, TCF3, TCF7, TLE1, TRPS1, TSHZ2, ZNF135, ZNF236

Column: 12864_2015_Article_2189.nxml--Unnamed_4
Genes (18): AEBP1, APEX1, CERS6, EGR3, EP400, MYBL1, MYBL2, NR2F6, PBX3, PHTF1, PPARD, SMARCA4, TCF7, TCF7L2, TFDP1, TFEC, ZNF354A, ZNF91

Column: 12864_2015_Article_2189.nxml--GENE
Genes (10): AAK1, FARP1, HOMER2, IL2RB, NMB, P2RX1, PDE8A, SERPINF1, SLAMF1, SYNJ2

Column: 12864_2015_Article_2189.nxml--GENE_1
Genes (12): ARSD, BCL7A, DIP2C, DOK2, EGR3, IRAG2, LDOC1, LHFPL2, SFTPB, SNED1, TMED3, UGT8
